Paper: PMC2879007
Gene lists read by software from the paper's tables and supplementary files (Rummagene). Names were converted to human gene symbols, whatever the organism studied; row order is not kept.

Column: v1.xml-Table_2-P450
Genes (8): CYP2C19, CYP2B6, CYP1A2, CYP2E1, CYP2D6, CYP2A6, CYP2C8, CYP2C9
